Paper: PMC7866962
Gene lists read by software from the paper's tables and supplementary files (Rummagene). Names were converted to human gene symbols, whatever the organism studied; row order is not kept.

Column: 11701_2021_Article_1200.nxml--V6
Caption: Eight patients with no clinical evidence of COVID-**1**  Droplet count and distribution for TORS patientsV11C10C15C25C30C35C40
Genes (5): CNOT11, MIEN1, PLAC8, POLR3H, C12orf57
